Paper: PMC9739992
Gene lists read by software from the paper's tables and supplementary files (Rummagene). Names were converted to human gene symbols, whatever the organism studied; row order is not kept.

Column: cancers-14-05861.nxml--Target_Genes
Caption: and therapy resistance via regulates numerous targets (Figure 1) in transcriptional and post-transcriptional manners (**Table 1**)  New target genes and dysregulation of miR-101 in proliferation, apoptosis, angiogenesis, drug resistanceZEB1CXCL6MAT2AKPNA2COX-2mTOR-signaling pathwayMCL1ABCC1CUL4BCDYLKRASSOX9Mcl-1CISD1USP47MALAT-1DNMT3aZEB1/ZEB2FN1PI3K/AKTCtBP2EZH2Nrf2Med19Jak2COX-2-MMP1 signalingBICC1STC1Cox2CREB1OGT/EZH2Notch1HIPK3Rap1bSTMN1autophagyRap1AVEGF-CFZD4CLDN1c-met and MCL-1AMPKPIM 1SRFANXA2MAPK/ERK pathwayHGF/c-Met pathwayZNF217GirdinATM and mTOREZH2, HDAC9RAP2BTRIM44ZEB2
Genes (28): MAT2A STC1 TRIM44 EZH2 BICC1 SRF CUL4B FZD4 ANXA2 CLDN1 KPNA2 ABCC1 ZNF217 HIPK3 CXCL6 MCL1 CDYL RAP2B SOX9 PTGS2 STMN1 CREB1 USP47 FN1 ZEB2 CISD1 KRAS ZEB1
